Source: Rummagene, which extracts columns of genes from supplementary tables. Genes are given as human symbols even where the study used another organism, and not in the table's order.

Genes (24): ACTB, ARHGEF6, ARPC1B, BCL2, BMPR1B, CDX2, CTNNB1, CXXC5, GATA4, GSTM3, LAMA1, LIX1L, MT1A, NANOG, OXCT1, POU5F1, PPP1R15B, RAB9A, SAP30L, SFN, SMAD1, STEAP2, UBD, VEGFA
Column: 12864_2015_2264_MOESM9_ESM.docx-0-Additional_file_9_Table_S8_qRT-PCR_primers_Sequences_5_-3_of_reverse_transcription_qRT-PCR-specific_primers_of_candidate_genes_expressed_in_bovine_embryos

Genes (1012): AADAT, ABCB6, ABCB7, ABCG5, ABHD12, ABHD14B, ABHD4, ACAD8, ACO2, ACOT4, ACOT7, ACOT9, ACOX3, ACSL6, ACSM4, ACTR1B, ACY1, ADAM15, ADD3, ADH5, ADI1, ADSL, AFF1, AGPAT2, AGRN, AGTRAP, AHCY, AHNAK, AIFM2, AIMP1, AIMP2, AKAP1, AKAP17A, AKIRIN2, AKR1A1, AKR1B1, AKR7A2, AKT2, ALDH1A1, ALDH3B1, ALDH4A1, ALDH5A1, ALDH6A1, ALDH7A1, ALDOA, ANKH, ANKRD17, ANKRD29, ANO9, ANOS1, ANXA2, ANXA6, ANXA8, AP1B1, AP1G2, AP3D1, APEH, APIP, APLP2, APOM, APOO, ARF5, ARFRP1, ARGFX, ARHGAP18, ARHGEF16, ARMC6, ARMCX2, ARPP21, ARRB1, ARRB2, ARVCF, ASB6, ASZ1, ATP11C, ATP13A5, ATP5MC3, ATP5MJ, ATP6V1B1, ATP6V1G3, ATP9B, AURKAIP1, B3GNT3, B3GNT6, B4GALT1, BAG2, BAG6, BBX, BCAP31, BCAS2, BCAS4, BCL3, BCS1L, BEX2, BEX3, BEX4, BEX5, BHMT, BID, BLOC1S6, BMP7, BNIP3, BPIFA1, BRD8, BRI3, BTBD10, BTBD19, BTG3, BTN3A2, BUD31, BZW2, C1orf116, C6orf120, CADPS, CALB1, CAMK1G, CAMLG, CAPNS1, CARM1, CARNS1, CASP6, CASP8, CASP9, CBLN4, CCDC160, CCDC17, CCDC28B, CCHCR1, CCN2, CCNA2, CCNB1IP1, CCND2, CCNE1, CD151, CD38, CD9, CDC42BPA, CDH15, CDH24, CEACAM19, CENPM, CEP44, CERCAM, CHCHD10, CHMP6, CHPF, CHSY3, CIBAR1, CKB, CLDN23, CLIC3, CLIC4, CLMN, CLMP, CLN3, CLN8, CLSTN3, CMBL, CNDP2, CNN1, CNOT4, CNR2, COL21A1, COMMD1, COMMD4, COPS6, COPS8, COQ9, CORO7, COX5B, COX7B, CPEB4, CPNE3, CPQ, CRBN, CRH, CRIP1, CRLS1, CRYBG2, CRYGA, CRYL1, CRYM, CS, CSKMT, CT47B1, CTHRC1, CTNNBL1, CTNS, CTSD, CTSZ, CTU1, CUEDC2, CUL7, CXCL14, CYB5R3, CYP2S1, CYP3A4, CYP3A5, CYP4A22, DACT1, DCLK2, DDAH1, DDAH2, DDX4, DEF6, DENND2D, DENND3, DGCR8, DGKZ, DHDH, DHODH, DHRS9, DHX8, DIRAS1, DIRAS2, DLG2, DLL4, DLX4, DMRTA2, DNAJB1, DNAJB13, DNASE2, DNMT3A, DNTTIP2, DOCK6, DPEP1, DPM2, DQX1, DSP, DTD1, DTWD2, DTYMK, DUS1L, DUSP26, DYNLL1, DYNLL2, ECE1, ECI1, EEF1A1, EEF1AKMT2, EFNA5, EFS, EGF, EHBP1L1, EHD3, EI24, EIF1AY, EIF4E2, EIF5B, ELL2, ELOB, ELOF1, ELOVL1, ELOVL7, ELP6, EMC6, EMG1, EMILIN2, ENO1, ENPP1, ENPP2, EPB41L3, EPHX3, EPRS1, ERAL1, ERCC1, ERH, ERP29, EXO5, EXOSC5, FAAP24, FADS2, FADS3, FASN, FBH1, FBL, FBXL5, FBXO21, FBXW5, FBXW7, FCSK, FERMT2, FHOD3, FKBP9, FMR1NB, FNDC4, FOLH1, FOSB, FOXA3, FRMPD3, FSTL1, FUNDC1, FZD10, FZR1, GAB1, GABRP, GADD45G, GALNT1, GALT, GATA4, GATM, GDPD2, GDPD5, GEMIN4, GEMIN7, GFER, GFRAL, GGTA1, GIMAP4, GINS1, GINS3, GIT1, GJB4, GKAP1, GLB1, GLIPR1, GLUL, GNB4, GNMT, GOLGB1, GPATCH11, GPC1, GPLD1, GPR101, GPR108, GPR19, GPSM1, GPX1, GPX3, GPX5, GRIN2D, GRK4, GRK5, GRWD1, GSDMC, GSN, GSTA1, GSTM3, GSTO1, GSX1, GTF2H5, GTF2IRD1, GUSB, H2BC15, HACE1, HAUS4, HAUS5, HAX1, HBB, HDAC8, HEATR5A, HECA, HINT2, HKDC1, HMBS, HMCN1, HMGB3, HMGCL, HNRNPH2, HNRNPLL, HOXB2, HS1BP3, HSD17B8, HSD3B7, HSPA1A, HSPA1B, HSPB8, HYLS1, IDH3B, IER3IP1, IFFO1, IFI30, IFIT5, IFT81, IL10RA, IL1RN, IL27RA, IL36RN, IL37, IMPA1, INA, INO80E, INSR, INTS11, IPO9, IRF5, IRF7, IRF8, ISCA1, ISCU, ITGA10, ITGA11, ITPA, IVD, JADE1, JAG1, JAKMIP2, JAM2, JCHAIN, JPT1, KANK4, KAT8, KCTD15, KCTD3, KDM4B, KDM8, KIF18B, KIF1C, KIT, KITLG, KLHL22, KLHL24, KLHL28, KLHL8, KLK7, KPNA6, KRAS, KRT18, KRT19, KRT85, KYAT1, LAMA5, LAMB1, LAMP1, LANCL2, LAPTM4A, LARP6, LAT, LCAT, LDHA, LENG8, LETMD1, LGALS3, LGMN, LIX1, LMO2, LOXL3, LOXL4, LPCAT3, LPO, LRATD2, LRP10, LRPAP1, LRRC40, LRRC45, LRRFIP1, LSM2, LSR, LTBR, LUC7L, LY6G5B, LY6G6C, LYPD1, MACROD1, MAEL, MAGEB16, MAGEH1, MAGIX, MAK16, MAN2C1, MAOB, MAP1A, MAPK13, MAPK1IP1L, MAPK8IP3, MAPRE3, MAST3, MAT2A, MBNL2, MBP, MCAM, MCF2L, MCM4, MCM9, MCPH1, MDFI, MED26, MEOX2, MEP1B, MESD, METTL13, MFRP, MFSD2A, MGA, MGAT2, MGST2, MICALL1, MIF, MIF4GD, MLLT11, MMP23B, MMP25, MOB3A, MOCS1, MON1A, MORF4L2, MPI, MRGPRX2, MRPL13, MRPL16, MRPL18, MRPL21, MRPL23, MRPL3, MRPL41, MRPL57, MRPS11, MRPS16, MRPS18A, MRPS18B, MSH6, MSN, MT4, MTARC2, MTERF2, MTFP1, MTFR1, MUTYH, MXRA7, MYC, MYCL, MYL6, MYL9, MYLIP, MYO1C, MYO9B, NACA, NANOG, NAP1L5, NAT9, NAXD, NCLN, NDUFA2, NDUFA8, NDUFAF3, NDUFB4, NDUFB6, NDUFB7, NDUFS3, NDUFS6, NDUFS8, NECTIN2, NEFH, NEFL, NEFM, NELL2, NENF, NETO2, NEU1, NEURL4, NFE2, NFU1, NGDN, NHERF4, NHP2, NID1, NIPSNAP3A, NLRX1, NMNAT1, NONO, NOP2, NOTCH2, NPC1, NR1H3, NRBF2, NRIP3, NUDT10, NUDT11, NUDT14, NUDT17, NUMBL, NUP210L, NUP62, NXF3, NXT1, OCEL1, ODC1, OFD1, OPCML, OPHN1, ORC6, OSBPL3, OSBPL7, OTUB1, P2RX4, P3H2, P4HA2, PABIR2, PABPC4, PACSIN3, PAF1, PAGE4, PAN3, PARK7, PARM1, PARP6, PBXIP1, PCBP4, PCDH8, PCDHGC3, PCNX3, PCSK4, PCYOX1, PCYT2, PDCD10, PDCD4, PDK3, PDLIM4, PDXDC1, PDXK, PDZD8, PEBP4, PELP1, PERP, PEX16, PFN2, PGAM2, PGP, PGS1, PHF20L1, PHPT1, PI4KA, PID1, PIGL, PIGN, PIGO, PIGT, PIGU, PIGW, PIK3CA, PIK3IP1, PIN1, PIP, PIP4K2C, PITPNB, PLA2G10, PLA2G6, PLAC8, PLAC9, PLAG1, PLBD1, PLCH1, PLCL2, PLD2, PLEKHA5, PLEKHF1, PLEKHG2, PLEKHO2, PLET1, PLK3, PLLP, PLPP5, PMM2, PNKD, PNLIP, PNPLA3, PNRC1, POFUT1, POLD2, POLDIP2, POLM, POLR1D, POLR1H, POLR2B, POMC, POP7, PPAN-P2RY11, PPAT, PPEF1, PPFIBP2, PPP1CB, PPP1R13L, PPP1R14A, PPT2, PRDM1, PRDM7, PRELID1, PRKAB1, PRM1, PRMT7, PRPH, PRRC2C, PRSS8, PSD3, PSMA6, PSMC4, PSMD8, PSMG4, PTRH2, PXMP4, RAB14, RAB15, RAB34, RAB35, RAB39B, RAB8A, RABEP1, RABIF, RAC2, RAD21, RARS1, RASA2, RASGEF1B, RASSF7, RAX2, RBCK1, RBFOX1, RBM34, RBM43, RBM7, RBP4, RC3H1, RCN3, RELA, REPS2, REXO1, RFNG, RGL2, RHBDF1, RHOB, RIMKLB, RNF113A, RNF14, RNF26, ROBO4, ROCK2, RPGR, RPL13, RPL36, RPL36A, RPRD2, RPS10, RPS18, RPS19, RPS2, RPS27L, RRAGA, RRP1, RRP15, RUSC1, RWDD1, S100A11, S100A14, S100A16, S100A4, S100B, SALL4, SARS2, SAT1, SCARA5, SCD5, SCIN, SCN1B, SCN2A, SCO2, SCUBE3, SDF2L1, SDHB, SDR9C7, SDS, SEC24C, SEC24D, SEL1L3, SELENOH, SEPHS2, SERBP1, SERINC3, SERPINB4, SERPINB6, SERPINB8, SERPINE1, SESTD1, SEZ6L2, SFT2D1, SFTPA1, SH3GL2, SHCBP1, SHE, SHMT2, SIL1, SLA2, SLC10A1, SLC12A8, SLC13A2, SLC16A13, SLC16A2, SLC16A3, SLC19A3, SLC1A3, SLC22A5, SLC25A11, SLC25A14, SLC25A37, SLC25A41, SLC25A5, SLC28A1, SLC28A3, SLC30A2, SLC33A1, SLC33A2, SLC35C1, SLC35G1, SLC37A1, SLC37A4, SLC38A5, SLC39A10, SLC39A8, SLC40A1, SLC44A2, SLC4A2, SLC5A6, SLC66A1, SLC66A2, SLC6A1, SLITRK1, SLITRK2, SMAGP, SMAP1, SMAP2, SMC4, SMS, SNRPC, SNRPN, SOD1, SP5, SPARC, SPATA22, SPC24, SPDL1, SPDYC, SPIC, SPINT2, SPIRE2, SPMIP9, SPPL2B, SREBF2, SRGAP1, SRM, SRP19, SRSF1, SRXN1, ST6GALNAC2, STAP2, STARD13, STEAP3, STEEP1, STK38, STMN1, STMN2, STON1-GTF2A1L, STX8, SUCLG1, SUPT6H, SURF1, SUSD2, SYN3, SYT11, TAC3, TAF10, TAF8, TARBP2, TBC1D13, TBC1D4, TBCA, TBX3, TCEAL8, TCEAL9, TCF19, TCF7, TCHH, TCIRG1, TCTA, TEX11, TEX12, TFAP2A, TFEB, TFF3, TFPI, TGFBRAP1, TGM1, TGOLN2, THOC5, THUMPD3, THY1, THYN1, TIFA, TIGAR, TIMM13, TIMM17B, TIMM50, TIMP2, TJP3, TKTL2, TLCD1, TLN2, TLX2, TM2D3, TM4SF1, TMEM115, TMEM125, TMEM128, TMEM147, TMEM150A, TMEM160, TMEM161A, TMEM164, TMEM223, TMEM43, TMEM54, TMSB4X, TMT1B, TMX2, TNFRSF1A, TNIP1, TNP1, TNPO3, TOMM7, TOP3A, TP53I3, TPBG, TPI1, TPM3, TPST1, TRA2B, TRAF3IP2, TRAF5, TRAP1, TRAPPC5, TRIM38, TRIM41, TRIM43, TRIM49, TRIM6, TRIM63, TRIM64, TRIM68, TRMT2A, TRMT61A, TRPM6, TRPT1, TSEN54, TSNAXIP1, TSPAN1, TSPAN14, TSPAN3, TSPAN6, TTC22, TTLL3, TUBAL3, TUBB3, TUBGCP6, TUT7, TXNDC9, TYRO3, UBD, UBE2B, UBE2S, UBE2V1, UBQLN2, UBTD2, UCHL1, UCKL1, ULBP1, UNC13D, UNG, UPK1A, UPK3B, UPRT, UQCC1, UQCC4, UQCRQ, URM1, USH1G, USP11, USP50, VARS1, VAV3, VIM, VMP1, VPS25, VTI1A, WASF1, WDR4, WFDC3, WIPF1, WNT6, WWC2, XDH, XKR8, XPNPEP1, XPO1, YDJC, YPEL5, YWHAG, ZBTB2, ZBTB44, ZBTB46, ZNF24, ZNF3, ZNF300, ZNF391, ZNF503, ZNF521, ZNF547, ZNF564, ZNF568, ZNF583, ZNF627, ZNF668, ZNF79, ZSCAN31, ZSCAN4
Column: 12864_2015_2264_MOESM3_ESM.xls-Sheet1-Unnamed_1

Genes (787): AADAT, ABCA3, ABCB1, ABCB6, ABCB7, ABCD4, ABCG5, ABHD14B, ABHD17C, ABHD4, ABLIM1, ABO, ACAD8, ACO1, ACOT13, ACOT9, ACTA1, ACY1, ADAMTS1, ADD3, ADH5, ADNP2, AGRN, AHCY, AIFM2, AIMP2, AKAP1, AKAP10, AKAP7, AKIRIN2, AKR1B1, ALAS1, ALDH1A1, ALDH4A1, ANKH, ANKRA2, ANKRD28, ANKRD29, ANKRD31, ANO9, ANOS1, ANXA6, AP1S2, APBB1IP, APIP, APOH, APOO, APP, ARGFX, ARHGAP18, ARHGEF16, ARID3A, ARL4A, ARMC1, ARMC6, ARMC8, ARMCX2, ARPP21, ART3, ATOX1, ATP11C, ATP13A5, ATP5MC2, ATP5MC3, ATP6V1B1, ATP6V1G3, ATXN1L, AVIL, B3GNT3, B3GNT6, B4GALT1, BAALC, BBX, BCAP31, BCAR3, BCAS4, BCAT2, BDH2, BEND5, BEX2, BEX3, BEX4, BHMT, BLOC1S2, BMP4, BMP7, BNIP3L, BTG3, BTN3A2, BUD23, BZW2, C1QL2, C1QTNF6, CADPS, CALB1, CALCOCO2, CAMK2D, CAMK2N1, CANT1, CAPN5, CARD10, CARM1, CASP6, CASP8, CBLN1, CBLN4, CCDC190, CCDC86, CCDC88A, CCHCR1, CCL11, CCL19, CCN2, CCNA1, CCNB1IP1, CD151, CDC42BPA, CDH2, CDK20, CEP44, CEP83, CETN2, CFAP36, CHADL, CHCHD7, CHMP4B, CHRM4, CIAO2B, CISD2, CKS2, CLCN4, CLDN23, CLK4, CLMN, CLMP, CLSTN3, CLU, CMBL, CNDP1, CNIH4, CNN1, CNN3, CNR2, CORO7, CPEB4, CPNE3, CPQ, CRBN, CRIP1, CRISP2, CRISPLD1, CRISPLD2, CRYBG2, CRYM, CT47B1, CTSD, CTSZ, CWF19L2, CXCL14, CYB561D1, CYCS, CYP17A1, CYP1A1, CYP2S1, CYP39A1, CYP4A22, DACT1, DAGLB, DAZL, DCAF6, DDX4, DDX6, DEGS1, DENND3, DHRS9, DIAPH3, DIRAS1, DKK3, DLG2, DLGAP3, DNAJB1, DNAJC12, DNAJC15, DNMT3A, DNMT3B, DOCK10, DOK5, DPEP1, DPYSL2, DRAM1, DSP, DTWD2, DTX3, DUSP14, DUSP26, DYNLL1, DZIP1, E2F1, EEF1AKMT2, EFEMP2, EFNA2, EFNA5, EHBP1L1, EHD3, EI24, EIF2AK2, EIF4G1, ELK4, ELL, ELL2, ELOC, ELOVL6, EMP2, ENC1, ENPP1, ENPP2, EPB41L1, EPB41L3, EPHB4, EPS8L1, ERAL1, ERH, ERICH1, ETS2, EZR, FABP3, FADS2, FAM110A, FAM13A, FAM151B, FBH1, FBXO32, FBXW5, FDPS, FHOD3, FKBP9, FMR1NB, FNBP1, FOLH1, FOXA2, FOXC2, FRG1, FSD1, FUNDC1, FXR2, GAB1, GABARAPL1, GADD45A, GALNT1, GATA4, GATM, GBP4, GDPD2, GDPD5, GFER, GFRA1, GIMAP1, GINS1, GLIPR1, GLIPR1L1, GLRX2, GNB5, GNG2, GNMT, GOLGA7B, GP1BA, GPC1, GPLD1, GPR37, GPRASP1, GPSM1, GPX6, GSN, GSPT2, GSTA1, GSTA5, GSTM3, GSTO1, GTF2A2, GTF2H5, GTF2IRD1, GTSF1, GUSB, GZMB, H2BC15, HBB, HERC1, HIP1, HKDC1, HMGB3, HMOX1, HNRNPLL, HOXA9, HRH1, HS1BP3, HS3ST2, HS3ST5, HSD3B7, HSDL1, HSPB1, HSPB8, ICAM1, IDE, IER3IP1, IFI27L2, IFI30, IFNAR1, IFRD1, IFT22, IFT81, IGF2R, IL18, IL27RA, IL6ST, IMPACT, INA, INPP4B, INSR, IQGAP3, IRAK1BP1, IRF8, ISM1, ITLN2, ITPRID2, JAKMIP2, JKAMP, KAT5, KCTD11, KCTD9, KDM5B, KDM6A, KIF1C, KLF17, KLF4, KLHL24, KLHL26, KLK6, KLK7, KPNA3, KYAT1, LAMA5, LAMP1, LARP6, LDOC1, LEMD2, LENG8, LFNG, LGALS7, LIG1, LIMK1, LMNB1, LMO4, LPO, LRP6, LRPAP1, LRRC45, LSM2, LTBP1, LTBR, LYLDT1, LYPD1, LYSMD2, MACC1, MACROD1, MACROH2A1, MAD2L1, MAEL, MAGEB16, MAGEH1, MAN2A2, MAOB, MAP2, MAPK13, MAPK1IP1L, MAPRE3, MASP2, MCC, MCM10, MCOLN2, MEA1, MED12, MED26, MED4, METRNL, MFSD2A, MGST2, MGST3, MICALL1, MICALL2, MICU2, MID1, MID1IP1, MIF, MLLT11, MME, MMP9, MMS19, MORF4L2, MPDU1, MPG, MPI, MRGPRX2, MRPL22, MRPL3, MRPL52, MRPS17, MRPS6, MS4A8, MSANTD4, MSH6, MSI2, MT4, MTARC2, MTCP1, MTFR1, MUS81, MYC, MYL9, MYLIP, MYOM1, NANOG, NAP1L5, NAT9, NCAPH, NCKIPSD, NDFIP2, NEFH, NEFL, NEFM, NELL2, NET1, NGDN, NIBAN1, NID1, NIPA2, NIPSNAP3A, NOCT, NOP56, NOS2, NOTCH1, NR0B1, NR5A2, NRIP3, NRN1, NRXN2, NSDHL, NSG1, NUBP1, NUCB1, NUDT10, NUDT11, NUDT14, NUMBL, NXF3, ODC1, OFD1, OPHN1, ORAI1, ORC6, OSBPL7, OTX2, P2RX4, P3H2, P4HA2, PABIR2, PABPC4, PACRGL, PACSIN3, PAGE4, PAK1IP1, PAN3, PARM1, PBXIP1, PCDH8, PCSK4, PCYOX1, PCYT2, PDHX, PDK3, PDLIM4, PDZD8, PEPD, PEX3, PFN2, PGA5, PGM2, PHF20L1, PID1, PIGT, PIN1, PIP, PITRM1, PJA1, PLAAT3, PLAC8, PLAC9, PLCB3, PLCH1, PLCL2, PLEKHA5, PLET1, PLOD2, PLP2, PLXDC2, PNLIP, PNRC1, POLR1D, POLR1H, POLR2K, POU3F1, PPEF1, PPOX, PPP1R14A, PRAF2, PRDM7, PRM1, PRMT7, PROCR, PRPS1, PRRG2, PRSS8, PSAT1, PSMA2, PSMC4, PSTPIP2, PTPN12, PTPN18, PTPN5, RAB14, RAB26, RAB29, RAB35, RAB39B, RAB3IP, RAB40B, RAC2, RAD21, RAD9B, RAP2C, RASGEF1B, RASSF8, RBP4, RCN3, RELN, REPS1, REPS2, RETREG2, RFC3, RGS22, RHOB, RIMKLB, RNASEH2B, RNF113A, RNF34, ROCK2, RORA, RPE, RPL32, RPL36A, RPRD2, RPS27, RRAGA, S100A11, S100A4, S100B, SAT1, SCAMP2, SCARA5, SCG3, SCIN, SCN2A, SCO2, SCYL3, SDF2L1, SDR9C7, SDS, SEC63, SEL1L3, SEMA6C, SEPHS2, SERP1, SERPINA5, SERPINB4, SERPINB8, SERPINE2, SESTD1, SGTA, SH3BP5, SH3GL2, SHE, SHISA2, SIL1, SIRT4, SIX3, SLA2, SLAMF6, SLC10A1, SLC10A4, SLC13A4, SLC16A3, SLC17A7, SLC25A35, SLC25A40, SLC27A3, SLC28A3, SLC30A2, SLC35G1, SLC37A1, SLC38A5, SLC39A14, SLC39A8, SLC4A7, SLC5A6, SLC66A1, SLC66A2, SLITRK1, SLITRK2, SMOC1, SMYD3, SNCA, SNRPC, SNX15, SOD1, SP9, SPARC, SPATA22, SPI1, SPIC, SPIN2A, SPIRE2, SQLE, SQSTM1, SREBF2, SRI, SRP19, SRRM2, SRXN1, SSR4, SSX5, ST6GALNAC2, STAR, STARD13, STAT2, STK31, STMN1, STMN2, STON1-GTF2A1L, SUMO1, SVBP, SYF2, SYT11, SYT13, TAF8, TAOK2, TBC1D10B, TBC1D4, TBPL1, TCEAL4, TCEAL9, TCF7, TCHH, TET3, TEX11, TEX12, TFAP2A, TFEB, TFF3, TFPI, THAP6, THEM4, THPO, THRAP3, THY1, TIGAR, TIMP4, TKTL1, TKTL2, TLN2, TLX2, TM4SF1, TMED1, TMEM106B, TMEM125, TMEM126A, TMEM128, TMEM144, TMEM150A, TMEM161A, TMEM165, TMEM200C, TMEM229B, TMEM37, TMEM47, TMEM50B, TMEM51, TMEM52, TMEM79, TMEM87A, TMEM87B, TMSB4X, TMUB1, TMX4, TNFRSF1A, TNFSF9, TNIP1, TNN, TOB1, TOM1L1, TOMM7, TP53BP2, TPBG, TPD52, TPPP, TPST1, TRAF3IP2, TRAF5, TRAPPC5, TRIB3, TRIM38, TRIM43, TRIM6, TRIM64, TRIM68, TRMT61A, TSPAN1, TSPAN2, TSPAN5, TSPAN6, TSPAN7, TTC9C, TTLL5, TUBA4A, TUSC3, TWIST2, TXNDC9, TXNRD1, TYRO3, TYROBP, TYW1, UBA7, UBAC2, UBD, UBE2B, UBN2, UBR4, UBXN2A, UCHL1, UCK2, ULBP1, UNC13D, UPK1A, UPRT, URM1, USP5, VASP, VBP1, VMP1, VOPP1, VPS26B, VSNL1, VSTM2A, WASF1, WDR81, WHAMM, WWP2, XDH, YDJC, YPEL5, ZBTB38, ZBTB9, ZFP30, ZFYVE27, ZNF165, ZNF280B, ZNF345, ZNF391, ZNF394, ZNF503, ZNF547, ZNF583, ZNF627, ZNF79, ZNF813, ZPBP2, ZSCAN31, ZSCAN4, ZXDC
Column: 12864_2015_2264_MOESM2_ESM.xls-Sheet1-Unnamed_1

Genes (323): ACACA, ACBD7, ACP5, ACSS3, ADPRH, AFG3L2, AGBL5, AKAP12, AKT1S1, ALDH1A1, ANGEL1, ANKRD16, ANKRD28, ANKRD31, ANOS1, APEX2, APOBEC2, ARF3, ARHGDIB, ARMCX2, ARMCX3, ASPHD1, ATG2B, ATP4A, B4GALT2, BAALC, BAK1, BEND5, BEX5, BICC1, BMAL2, C1R, CALCA, CAPRIN2, CARHSP1, CASP1, CAV1, CCDC112, CCL19, CEP43, CEP85, CFAP53, CHRM4, CILP2, CISH, CLCN4, CLSPN, COCH, COG1, COG8, COL21A1, CRYAB, CRYM, CUL5, CXCL14, CXCR4, CYBA, CYP1A1, CYTH3, DCLRE1C, DDAH1, DDN, DGKH, DHCR24, DHRS9, DISP1, DLG2, DMRT2, DNAJC12, DRC8, DRG2, DSE, DUSP5, ECH1, EHD3, EID2, EIF1AY, ELK4, ELOVL7, ENG, ENO2, ENTPD4, EPC1, ETV2, FAM107B, FAM174B, FETUB, FGL1, FKBP14, FLAD1, FLRT2, FN3K, FOSL2, FOXI1, FOXO4, FZD3, GAB2, GALK2, GFRA1, GJA1, GMPR, GNG4, GNPTAB, GOLT1A, GPAT4, GPD2, GPHA2, GPR137B, GPRASP1, GRAMD1A, GRM8, GTPBP1, GYG2, GYS1, H2AC20, H2AC21, HAND1, HAUS7, HEXIM2, HHEX, HMG20B, HOXA4, HSF2, HSPA2, HTR5A, ICAM1, IFFO2, IFNGR2, IGF2BP2, IGFBP2, IL27RA, IL33, IP6K1, IPCEF1, IPO8, IQCK, IRAK1, ITLN2, KDM2B, KITLG, KLF3, KLHDC9, KLHL13, KLHL35, KLHL8, KNTC1, KPNA7, KRABD2, KRR1, KRT13, KRT24, KRTAP13-1, LENG9, LMOD1, LNX1, LRRC41, LSM14B, MAGEE2, MANEAL, MAP2, MAP3K13, MAP4, MARVELD2, MBLAC2, MDN1, MGAT5, MIER2, MOGAT1, MRGPRX2, MRPS12, MTSS1, MYH1, MYH10, NBR1, NEK6, NELL2, NFE2L3, NFIC, NFKBIE, NKIRAS2, NLRC5, NME5, NOTCH1, NR1D2, NSUN4, NT5DC3, NUDT10, NXF3, OLFM2, OLFML1, ORAI1, P2RY2, PAOX, PAQR6, PCDH18, PCDH19, PCGF6, PDE3A, PDE3B, PDIA4, PDPK1, PGAP2, PHTF1, PIGG, PIK3R2, PIM2, PIP5K1B, PLA2G7, PLPP3, PMPCA, PNLIP, PODNL1, PPIL6, PPP1R10, PPP1R1B, PPP1R37, PPP1R3F, PRAME, PRDM9, PRKRA, PRRT1, PSD, PYGB, RAMP3, RBAK, RBM7, RBP4, RC3H2, RHBDF2, RHEBL1, RIPK1, RLBP1, RNPC3, RORA, RPH3AL, RTKN, SAGE1, SALL4, SCAI, SCCPDH, SCML4, SCN4B, SDR16C5, SELENBP1, SERINC5, SGCB, SGF29, SH3BGRL, SLA2, SLC10A4, SLC12A2, SLC25A24, SLC35F3, SLC35G2, SLC38A6, SLC8A1, SLITRK1, SLITRK5, SLK, SMG1, SMG6, SMOC1, SMURF1, SNX19, SOCS4, SOX4, SP5, SPACA1, SPATA18, SPI1, SRPX, SSTR1, STARD8, STK38L, STX1B, SYT3, SYTL3, TAF1A, TAP1, TCF7L2, THAP8, THBS1, TIFA, TKTL2, TMEM141, TMEM231, TMEM33, TMEM41A, TNFRSF1A, TNFRSF25, TNFRSF9, TNFSF15, TNKS, TNP2, TRAIP, TRIM38, TRIM49, TRIM52, TRIO, TRIP10, TSPAN12, TSPAN33, TULP3, TYW1, UCHL1, UNC93A, USF2, USP42, VPS11, WFDC1, WFIKKN1, XYLB, ZBTB8A, ZC4H2, ZEB1, ZFYVE9, ZGPAT, ZHX3, ZNF211, ZNF503, ZNF664, ZNF774, ZSCAN31
Column: 12864_2015_2264_MOESM4_ESM.xls-Sheet1-Unnamed_0

Genes (423): AAK1, ABCA7, ABCG5, ACAP3, ACOX3, ACSBG1, ADAM9, ADSS1, AFG1L, AGBL3, AHSP, AIDA, ALKBH2, ANKRD24, ANKRD44, AP5Z1, APH1B, APOF, AQP2, ARHGAP29, ARHGEF11, ARRDC1, ASAP3, ASB10, ATG4C, ATG4D, ATG9A, ATP9B, AVPR1A, BAG5, BCL2L12, BGN, BLVRA, BMPR2, BPIFB1, C1GALT1C1, C2CD4A, C2CD4C, CC2D2A, CCDC107, CCDC152, CCKBR, CCL14, CCL3, CD300LG, CD44, CDH24, CDKL5, CDKN2AIP, CELF4, CEP164, CFD, CHI3L2, CHIC1, CHRNA1, CISD2, CLDN2, CLDN9, CLIC5, CNKSR1, CNOT3, COL13A1, COLEC12, COLQ, COQ9, CPXM2, CREB3, CREB3L1, CRHR2, CTF1, CTSS, CTSW, CWH43, CXCR3, CYP2B6, CYP2C19, CYP4V2, DAPK3, DCSTAMP, DCTN1, DDC, DDX25, DEFB124, DERL3, DGAT1, DIRAS2, DISP2, DLL4, DMBT1, DNAAF19, DNAJC4, DNM1, DOLPP1, ECHDC3, EFHC1, EFR3B, EGF, EGFL8, ELAPOR2, ELOVL2, EPHX4, ERG, ERLIN1, ESCO1, EYA4, FAM117A, FAM234A, FANCF, FANK1, FOXRED1, FRMPD3, FSD2, FXYD3, FZD10, GAA, GABRA4, GABRP, GAL3ST3, GAREM1, GCLC, GDF1, GDF10, GDPD3, GFI1, GFRA2, GLP1R, GMFB, GNB4, GOLGA1, GORAB, GPER1, GPR137, GPR65, GPR83, GRHL2, GRIP1, GSX1, H1-8, HES2, HHIP, HIPK4, HK3, HMCN1, IFIH1, IGF1R, IGHMBP2, IGSF9B, IL10RA, IL37, INCENP, INPP5J, INTS5, IQCF2, IQCF5, ISLR2, ISOC2, ITGAD, ITIH5, JCHAIN, JPH3, KANK4, KBTBD12, KCNG2, KCNG3, KCTD13, KEL, KLK10, KLKB1, KRT35, KRTAP10-2, LCN10, LDLRAD3, LEPR, LMTK1, LRRC40, LRRC8C, LRRIQ4, LRTOMT, LTBP3, LTC4S, LY6G5B, MAB21L2, MACROH2A2, MAP1S, MAPK8IP3, MB, MBLAC1, MBP, MEOX2, MFSD1, MINPP1, MLLT10, MMD2, MMP15, MMP16, MOCOS, MOCS1, MOS, MPND, MRTFA, MS4A10, MTERF2, MTR, MTTP, MYEF2, MYH3, MYO1E, MYOD1, MZT2B, NAGLU, NALCN, NAPA, NAPB, NAPG, NAT1, NAV3, NCAPD3, NDRG2, NDST2, NECAB2, NECTIN2, NEMP2, NFKBIZ, NLRP6, NPAS1, NPHP1, NR2C2, NR5A1, NTF4, NUDT7, OAF, ODF4, OLFML3, OXCT1, P2RY10, PARD6B, PARP16, PASD1, PAX6, PCIF1, PDE1A, PDE6G, PELI3, PEX11G, PIAS4, PIGR, PKIB, PLA2G2F, PLEKHA1, PLEKHN1, PLSCR5, PMEL, PMEPA1, PNOC, PODXL2, POFUT1, POM121L2, PPFIA3, PRIMA1, PRKAB2, PRKD3, PRND, PROC, PRSS2, PSEN2, PSMB11, PTGER1, PTGIS, PTGS1, PTH2R, PVRIG, QRFP, RAB3A, RAB42, RABGEF1, RALGDS, RAX2, RBM11, RBMS3, RERG, RNF222, RNF24, RP1L1, RP9, RUFY2, RUNX3, SCGB2A2, SEMA3E, SEPSECS, SERHL2, SERPINC1, SERPINF2, SFI1, SFMBT2, SH2B3, SH2D2A, SH3GL3, SLC10A6, SLC17A4, SLC18A1, SLC25A25, SLC25A27, SLC25A29, SLC25A34, SLC25A45, SLC34A1, SLC35A2, SLC38A7, SLC39A5, SLC4A1, SLC4A4, SLC67A1, SLC6A2, SLC7A11, SLC8A2, SLC8A3, SLC9A1, SLC9A2, SLCO4A1, SLURP1, SMARCA2, SNAP29, SNRPF, SNX20, SNX31, SNX8, SOX14, SOX18, SOX2, SPAG11B, SPINT1, SPRR3, SPRYD3, SPSB2, ST7L, ST8SIA6, STAB1, STAT6, STK26, STOML1, STX16, SUN2, SYCN, SYK, SYN1, SYN3, SYNE1, SYP, SYTL1, TAAR2, TAB2, TCERG1, TCF23, TENT4A, TET2, TGM1, THNSL2, TIFAB, TIMD4, TLCD2, TMC8, TMEM120A, TMEM221, TMEM229B, TMEM267, TMEM38B, TMEM45A, TMEM63A, TMEM9, TNFAIP1, TNFRSF10A, TNFRSF11A, TOM1L2, TOMM40, TOR1A, TRAF2, TRAM2, TRARG1, TREM2, TRPC4AP, TRPM3, TRPV4, TSHZ3, TSPYL5, TSSK3, TTC39B, TTC5, TTLL3, TUBA1B, TXNRD2, UFSP1, UGDH, UNC45B, UPK2, USH1G, USP20, USP49, VASN, VIPR1, VKORC1L1, WDR7, WFDC5, WNT9B, XPO6, YIPF7, ZACN, ZBTB32, ZBTB46, ZBTB5, ZBTB7B, ZDHHC23, ZG16, ZIC5, ZNF341, ZNF404, ZNF428, ZNF554, ZNF644, ZNF646, ZNF672, ZNF804A, ZSCAN29, ZSWIM7
Column: 12864_2015_2264_MOESM4_ESM.xls-Sheet1-Unnamed_2

Genes (167): ABI1, ACADVL, ACOT8, ADAD1, ANP32B, APOE, AQP5, ARHGAP12, ARL6, ARPC4, ARSI, ASS1, ATE1, B3GAT3, B3GNT9, B4GALT5, BACE1, BCAM, CAPN6, CBX2, CEP55, CHSY3, COL22A1, COMT, CRMP1, CRNKL1, CRYGA, CTNND2, CYP17A1, DEK, DRC3, DUOXA2, EIF4EBP2, ELK1, ELOVL4, ERP27, EXOC7, FADS1, FAM117B, FAM3A, FBXO28, FIP1L1, GFOD2, GJB1, GNB2, GNPNAT1, GPR162, GRIA4, GTF2E1, GZMB, HAGHL, HAO2, HCK, HDAC5, HMOX1, HSPG2, IKZF5, IL1A, IL20RA, IL4R, INO80B, KCTD7, KHK, KLHDC8A, KLHL5, KMT5C, LENG1, MAD1L1, MEF2B, MEN1, MFSD6, MMP17, MTBP, MVD, MXD4, NEK7, NFKBIL1, NOX1, NPY, NR3C2, NSUN5, NUP98, OCA2, OSBPL10, PAF1, PAGR1, PAK4, PCYT1A, PDE4B, PDZRN3, PES1, PHYH, PIK3CB, PIP4K2A, PITPNC1, PLXNA3, POT1, POU2F1, PPP1R3C, PPP3R1, PRDM7, PRKCSH, PROM1, PRPF31, PRPS2, PSD4, PSMD3, PTPN1, PTPRD, PYGL, RAB39B, RALGAPA1, RBL2, RBM41, REXO4, RNF157, RNF169, RPP40, RPS6KA5, RUFY3, SAP30BP, SART1, SESN2, SH3PXD2B, SH3TC2, SHOX2, SLC25A15, SLC35A3, SLC35B3, SLC44A1, SLIT3, SMC3, SMTNL2, SPNS3, SPOCK1, SQOR, SSBP4, STAU2, SULT1A1, TCAF1, TFF3, THSD1, TLNRD1, TMEM131, TMPRSS4, TMX3, TNFRSF1B, TNP1, TSC1, TTC12, TTF1, TTN, VAMP2, VPS26C, VPS53, WASHC1, XAB2, YIF1B, YIPF2, ZBTB48, ZCCHC12, ZDHHC14, ZDHHC22, ZNF2, ZNF335, ZNF484, ZNF567
Column: 12864_2015_2264_MOESM4_ESM.xls-Sheet1-Unnamed_3

Genes (110): ACBD5, ACCS, ADAM8, ALDH3B1, AP2A1, ASCC2, AVPR2, BCHE, BICDL2, BTN3A2, C1QTNF3, CALML5, CASQ2, CCNYL1, CDX2, CHST1, CIZ1, CLCN2, CLEC1A, CRTC2, CSPG4, CUX2, DOHH, DPEP3, DRAP1, EGFL7, EIF2AK3, ENTPD5, FNDC4, GEN1, GPD1, GRTP1, HPDL, IGSF9, IL17C, JMJD6, KCTD17, KDELR1, KLHL25, KLHL32, KLK8, LAD1, LILRB3, LLGL2, LOXL3, LRRC10B, LRRC43, MCEE, MED24, MED25, MED30, MEGF6, MMP19, MPDZ, MTHFR, MXD3, MYC, MYLK3, NEDD9, NEU3, NR2E3, OLAH, PDE4A, PGLYRP2, PHYKPL, PI16, PLA2R1, PLEKHH1, PLSCR3, POC1B, PRR12, PSMB9, PUS7L, PYGM, RFX2, RPS6KC1, RSBN1L, SAMD11, SCGN, SESN3, SHISA3, SIL1, SLC13A2, SLC13A4, SLC16A3, SLC45A3, SLCO4C1, SNX22, STARD3, STMN2, STX1A, TKFC, TMEM150B, TMF1, TPD52L1, TRIM23, TST, UBC, WDR47, WTIP, ZBED3, ZBTB22, ZFP37, ZMYM2, ZNF114, ZNF283, ZNF507, ZNF624, ZNF800, ZNF830
Column: 12864_2015_2264_MOESM4_ESM.xls-Sheet1-Unnamed_4

Genes (446): ABI3, ACADL, ACADS, ACTA1, AGBL1, AGPAT3, AIF1, AJUBA, ALDH6A1, ALDOB, ALG10, ALKBH8, AMY2A, ANKRA2, ANKRD6, ANO8, AP2A2, APLP1, ARHGEF25, ARL16, ARL2BP, ASB9, B3GNT5, B4GALNT2, BCL7B, BNIP1, BNIP2, BRPF1, BRWD3, BTD, CABYR, CACNA1G, CACNG5, CAD, CADM3, CAMK2G, CAPN11, CAPS, CAPSL, CARD19, CASD1, CAVIN3, CBLN1, CBR1, CCDC125, CCDC138, CD109, CD320, CD33, CDC42EP5, CDH1, CDO1, CDT1, CENATAC, CENPW, CES3, CGRRF1, CHDH, CHM, CIDEB, CLCN5, CLDN3, CLIC6, CLPP, CLSTN3, CLTRN, CLUL1, CMTM7, CNFN, CNGA1, CNOT6L, COG3, COMMD2, COMMD5, COX6B2, CPQ, CRELD1, CRISPLD1, CTU2, CXCL10, CXCL16, CXXC5, CYP2J2, CYP4F2, DCAF7, DCK, DCP2, DCUN1D1, DDR1, DECR2, DEGS2, DFFB, DHRS12, DKK3, DLL3, DMPK, DMTN, DMXL1, DNAAF11, DOCK1, DOCK10, DOCK3, DOP1A, DPPA2, DPY19L4, DPYS, DR1, DRAM2, DTYMK, DUSP19, E2F3, ECE2, ECHDC2, EDNRA, EEF1AKMT2, EFNA4, ELAVL3, ENOX1, ENPP2, EPS15L1, ERCC3, ERCC5, ESRP2, ETNK1, EVI2B, EXPH5, F2R, FAM13A, FANCG, FAT2, FATE1, FBXL16, FBXL20, FBXO3, FBXO32, FBXO5, FCGRT, FGG, FIGLA, FILIP1, FITM1, FITM2, FNBP1, FOXH1, FSD1, GADL1, GALNS, GALNT10, GATAD1, GBF1, GIMAP4, GIMAP6, GIMAP7, GJB2, GNB3, GNG11, GNL1, GNPTG, GPR173, GRK5, GSAP, GSPT2, GSTK1, GSTT1, GTF3A, GTPBP8, H1-4, HBEGF, HBQ1, HCRT, HOMEZ, HS3ST2, HS3ST5, HSD17B14, HSF2BP, HSPB3, HUS1, HYKK, IARS2, ICA1, IFIT1, IFT140, IFT54, IFT70A, IFT81, IGIP, IL20, IL24, ILKAP, IP6K2, IRF1, JAG2, JMJD8, JUNB, KIAA2013, KIF7, KLHL3, KLK5, KPNA3, KPNA4, KRT78, KRT80, LCMT2, LETM2, LETMD1, LGALS13, LHFPL3, LIG4, LIN28B, LIPA, LONRF1, LRCH1, LRRK1, LSM10, LYRM4, MAP2K5, MARVELD3, MATN2, MBTPS2, MDK, MDM2, MED22, MEMO1, MEP1B, MFSD2A, MICAL2, MKKS, MLST8, MMP9, MNT, MOB1A, MOB1B, MOBP, MON2, MR1, MSI2, MTA3, MTSS2, MUL1, MYBPC3, MYO5C, MYO7A, MZF1, NAB1, NCAPH2, NDRG4, NEDD1, NEIL3, NFE2, NFKBIB, NIN, NIPAL3, NKIRAS1, NOS2, NPHS1, NPTX1, NR3C1, NT5C, OCRL, OLFML2B, PABIR2, PABPN1, PAN3, PAQR5, PARP10, PARP14, PARVB, PAX8, PCGF3, PDE4DIP, PEAR1, PEX1, PEX13, PEX3, PI3, PI4KB, PITPNM1, PJA1, PLCE1, PLCH2, PLEKHB1, PLK3, PLOD3, PLPP1, PMVK, PNISR, POLA2, PPCS, PPFIBP2, PPP1R18, PRDM14, PRM1, PRPH, PTGES2, PTGR3, PUS1, RAB11FIP1, RAB20, RAB31, RAB3D, RAB40B, RABL3, RAD9B, RADIL, RAI2, RARG, RASIP1, RBBP9, REL, RELB, RELN, RGS12, RGS20, RILP, RIMS2, RNASET2, RND1, RNF217, RNF41, RPAP1, RPRD2, RPS6KA3, RPS6KB1, RRAGD, RTN2, SAAL1, SAMD8, SBNO1, SCAMP1, SCHIP1, SCYL2, SDR9C7, SEC31B, SELENOV, SELL, SEMA5A, SERPINB4, SETD6, SETDB2, SFRP1, SFXN1, SIK2, SIX5, SKAP2, SLC16A10, SLC17A1, SLC25A31, SLC25A35, SLC28A1, SLC45A4, SLC52A1, SLF1, SLPI, SMAD3, SMYD4, SNCA, SNX27, SPAG4, SPATA2L, SPG7, SPIN2A, SPRY4, SSX5, ST3GAL4, ST3GAL6, STAM, STK11IP, STK31, STMN3, STRA6, STS, STYX, SYNGR1, SYNGR4, SYTL2, TAF6L, TARDBP, TBC1D22B, TBC1D2B, TBCCD1, TBL3, TDRD9, TEX10, TFCP2, TFF2, THAP5, THBD, THRA, THTPA, TIMP4, TIPE1, TM6SF2, TMEM134, TMEM145, TMEM161B, TMEM164, TMEM25, TMEM63C, TMEM81, TMEM88, TNS1, TOB1, TP73, TPBG, TRAF5, TRAK2, TRIM43, TRIP13, TSKS, TSPAN1, TSPAN15, TTC7A, TUBGCP2, TUSC3, UBE2Q1, UBTD2, USP21, UTP23, UTRN, VAMP1, VAMP7, VMA22, WDR54, WHAMM, XRCC5, YPEL3, ZAR1L, ZC3H12A, ZC3H8, ZDHHC13, ZIC2, ZNF205, ZNF239, ZNF268, ZNF280C, ZNF286A, ZNF383, ZNF45, ZNF518A, ZNF518B, ZNF596, ZNF613, ZNF655, ZNF784, ZNF789, ZPBP
Column: 12864_2015_2264_MOESM4_ESM.xls-Sheet1-Unnamed_5

Paper: PMC4698792
